Paper: PMC7359843
Gene lists read by software from the paper's tables and supplementary files (Rummagene). Names were converted to human gene symbols, whatever the organism studied; row order is not kept.

Column: EVA-13-1145-s012.xlsx-SuppTable9-Unnamed_14
Caption: genome. On average, 93% of the raw reads were mapped against the genome (Table **S1**)  Table S1‐S12  Click here for additional data file
Genes (19): TBX10, COL25A1, IL11RA, KCNAB1, CPS1, TMOD1, ADAM22, NDUFC1, DPP6, GCNT2, DSC1, FMNL2, RASAL2, TMTC4, ATOSB, SLC25A40, MYO5B, ST8SIA5, PTPN13

Column: EVA-13-1145-s012.xlsx-SuppTable10-Unnamed_7
Caption: genome. On average, 93% of the raw reads were mapped against the genome (Table **S1**)  Table S1‐S12  Click here for additional data file
Genes (458): FYTTD1, TBC1D2, SLC24A2, CLDN19, P4HA1, TMEM255B, PIEZO2, NCBP3, CCBE1, FBXL20, RNF126, CSMD1, PKHD1, TERF2, MAPT, FHAD1, USP43, IBTK, FCHO2, ITPR1, ZNF385B, ABCC9, ZNF277, SESTD1, PSAP, ARHGEF12, METTL24, BDP1, ZNF462, PRMT9, TRIP4, UNC45A, BTBD2, ADAMTS19, HTR1E, MLPH, GLRB, LRCH3, FREM1, GRIK4, SEC14L5, ARHGAP44, PAX5, APC, DISP1, NOX4, SEMA6A, PDS5B, STX7, JAKMIP3, NPLOC4, MEF2C, DCP2, GALT, GAB1, CDCP2, MAN2A2, NOX1, CLMP, PRDM16, MARVELD2, SMARCA5, GNAQ, SPTB, ARL15, C6, CEP78, HIF1A, SVIL, SSBP2, ELOVL7, FKTN, PRUNE2, PIP4K2A, MYL4, ADGRA1, PXDC1, IL1RAPL1, FSTL4, FN1, CNTLN, ARHGAP21, CCDC42, SUMF1, TNS4, CNTN4, VAX1, REXO1, CTTNBP2, SUSD4, ZBTB7C, ACBD6, ADAMTSL1, MOXD1, DHX15, NDRG3, MRPL45, NFAT5, ARK2C, RAPGEF6, RASA3, DHRSX, SMARCA2, GABRA5, LCORL, NIPSNAP2, KANK1, CDC16, EFHD2, TSPEAR, DLG2, USP38, KCNH5, EML1, TMEM132E, NOB1, GNE, PMP22, CNTNAP5, CMIP, SSBP3, BNIP3, CEP170, UBN1, EDIL3, TRPM3, SNX14, CNTFR, NIBAN1, BAHD1, RAB38, BLNK, DIS3, CEP112, POLRMT, ANO3, LACTBL1, CORO2A, MOCOS, RFX3, EGFL7, CELF4, RFFL, SLC28A3, AHI1, PDZD2, PXN, PIGG, CTNND2, CTDP1, TPGS1, NMBR, CPLX1, DIAPH3, ARHGEF39, SOS2, LPAR1, SMU1, FANCE, EYA2, CHAMP1, PICALM, FAM110A, RPTOR, GRIA1, POP1, MAMDC2, SVEP1, CRHR2, RHOBTB1, GPR158, HHIPL2, CDH8, PIK3R6, SGSH, GLIS3, TENM3, LOXHD1, INPP5A, NUDT9, SCUBE3, PTGR1, PRKN, PCSK1, PKD1L2, BNC2, ZBTB20, RASGRF2, ENDOV, PRC1, UBTF, GABRG3, ANTXR1, PTPN3, MBP, ZSWIM6, SLCO3A1, ABTB2, NALF1, IFRD1, ARHGAP5, PSIP1, CKMT2, NUP160, NHSL1, ADAMTS9, KLF9, TTC39B, NCBP1, LINGO2, ZNF516, SNAPC3, BROX, BAIAP2, NR4A2, CORIN, SORBS2, PRR16, ATP11C, XPR1, ESRRG, GNAL, COL25A1, CSNK2A1, PTGER4, NIPBL, MIB2, MUC4, BICD2, CCDC141, HEMK1, VPS13B, SLC38A9, CSTF2, CACNA1H, RORB, TAFA1, MED1, MXI1, ZNF236, EPB41L4B, IDUA, GOLPH3, MCC, TNRC6C, WNK2, PTPRS, MAPK13, ADAM9, ARFGEF3, HDAC9, ARL13A, PTPRA, XRN2, LAPTM4B, LRRC75A, KCND2, CYTH1, CERS6, INIP, ERC2, ERBIN, CPNE3, RALGAPA2, NFIB, ZNF608, TIAM2, ALDH4A1, PRRX1, PRKCA, RPUSD2, SH3RF3, AP3B1, TNIP1, FER, CCSER1, RPE, RMDN2, GABRA3, AGMAT, UNC80, GPATCH2, SYNPR, PAX7, TTN, LGR4, KCNK16, FOCAD, CACNA2D2, SLC26A11, LYRM4, SPOCK1, MMP16, GALR1, KANSL1, KCNIP4, EDA, PIK3CB, HIPK4, MSI1, OPHN1, VPS13A, MCF2, CTNNA3, HAUS1, RNF38, PLA2G12B, DLGAP1, RAB31, PITX2, IPMK, KCNN2, TRPM6, ACOT12, BMP7, BRPF3, TTC27, KCNK2, PPL, MMRN1, SHISA6, GCN1, PNPLA1, MAPKAPK3, CALN1, CDC40, IMMP2L, SMC3, ZMYND8, FURIN, LGI2, PPP2R2D, EDAR, PINK1, FMNL2, TCF7L2, CASP9, TSC2, MRPL37, ESD, SDCCAG8, LRRFIP1, NEBL, NECAB1, HAUS6, DHX29, RTN4RL1, DOCK3, KDM4B, KIF27, LNPEP, NCOA2, SLC44A1, SPX, CCDC171, WDR70, EPG5, NPEPPS, SNX30, LIMD2, CPLX2, ASPH, TNK2, KCTD20, CDC27, ETV7, RAD23B, DSCAM, FOXB2, EIF4ENIF1, LRP8, PGS1, IGBP1, RUBCN, STK38, KNL1, ZNF366, SLC1A3, DNAJC16, CDYL2, NT5E, ATXN7, CCDC40, GAN, ACO1, IFFO2, CCDC47, ATMIN, KIF5C, TDRD7, CFAP74, KCNJ16, NOTCH1, PRRC2C, ECI2, KCNB1, MYO3A, CFTR, ATF2, LRRC42, DNAH17, FKBP6, RNF213, ZNF76, PSTPIP2, MUSK, ENKUR, KIZ, TMEM144, APTX, EPB41L4A, TMEM135, PPARGC1A, PPARD, KPNB1, FAT1, DOCK4, DEF6, GRAMD1B, SCAMP4, STAU2, SLC22A23, CDH18, CAST, CCDC149, FRY, RGL1, EML6, ANKRD33B, TNPO1, ROBO2, ADGRV1, DENND4C, GRM5, SYTL4, LARGE1, TBC1D16, CAMK1D, MAP1B, SERINC5, LRRC4C, ADCY5, SYNCRIP, CAMK4, CCDC138, ATP8A2, CDC42, SLC4A1, RIMBP2, ELOVL5, CDYL, UNC13B, STX2, PRKCH, TDRD9, RNF10, APP, DGKQ

Column: EVA-13-1145-s012.xlsx-SuppTable11-Unnamed_6
Caption: genome. On average, 93% of the raw reads were mapped against the genome (Table **S1**)  Table S1‐S12  Click here for additional data file
Genes (193): PTPN13, FRAS1, WNT3, KLHL13, NCAPG2, AMFR, ELMOD3, PLXNA4, ARHGAP21, ARHGAP44, UST, SEC11A, YRDC, ADAMTSL3, SH3PXD2B, MYO5B, PPM1A, AK2, BSN, PSMF1, IFT52, CCNY, TG, NEO1, PTPN4, BRD3, NRP1, FGD3, PLPP4, NPEPPS, GRIA4, CTDP1, CCSER1, CDH20, PITPNM2, TMEM132C, AATF, TMPRSS6, CORO2A, SELPLG, UTS2, ANK2, RHOH, WNK2, SEMA5B, PCDH15, GCNT4, GLRA2, QTMAN, NDUFC1, TSPAN5, IFT122, TAS1R3, UNC5B, KIF13A, CA4, DNAH17, IQCE, ST8SIA5, ROBO1, CEP162, ATP5F1B, CADM1, NTSR1, PDPR, CEP112, MAP4K5, KLHL1, OPCML, MTA3, EIF4G3, STARD13, FRMD4A, AGPAT3, PPP2R5D, RERE, ZNF609, PTCHD4, DUSP19, ADGRG6, FBXO32, POMC, KCNB2, MRPS5, IL1RAPL1, PIK3R2, SPECC1, DIXDC1, PDE4B, SCAMP4, SPON1, TNFRSF13B, CFAP61, FAM20B, HTR2C, PTH1R, DNAH10, RUFY4, SERPINF1, LAMA5, DNAJC6, SH3RF1, ADAM22, F9, RASAL2, FAM135A, RNF111, LZTR1, SLC4A4, DDX55, SETDB1, HAAO, KCNG2, ARSJ, ITGB5, ACAP3, KALRN, KCTD15, STK32C, ARB2A, CHST13, PRTFDC1, C1QTNF2, NAV3, NRXN1, PGAP4, ELP4, FGFR3, CCDC170, ARHGEF9, GRID2, KCNIP1, SF3A2, CNTNAP2, KEL, NR2C2, EBF1, BANP, IGDCC3, SLC8A3, DENND1B, GPNMB, NTAQ1, CIAO3, HAO1, PLXNA2, ADD3, UNC13B, BBX, TMEM51, FAM162A, GABBR2, GGCX, CAPN5, ZMAT4, FARS2, GPAT2, NRXN3, SLC25A40, VASH2, NACC2, ELOVL6, ADARB2, RECQL, ESRRB, CAMK1D, SETD1B, RTN4IP1, PHF12, BAZ2A, SLC1A4, MYLK, MIPOL1, DOCK3, KLHL25, CORO7, CMTM7, KIAA1755, LARP7, PPP2R2B, RUSC2, GYG2, ALK, GCNT2, ADAMTS3, CORIN, STX8, TENM3, MPRIP, CACNA2D4, PTPRF, SFXN1, TMOD1

Column: EVA-13-1145-s012.xlsx-SuppTable12-Table_S12_Genes_found_in_the_inversion_between_Positions_11838789_and_14661550_on_chrom_3; EVA-13-1145-s012.xlsx-SuppTable13-Unnamed_8
Caption: genome. On average, 93% of the raw reads were mapped against the genome (Table **S1**)  Table S1‐S12  Click here for additional data file
Genes (21): KCNK12, PET117, PPP1R21, GTF2A1L, POLR3F, MGME1, MSH6, DZANK1, KAT14, STON1, DSTN, RRBP1, SEC23B, FOXN2, NRXN1, SNX5, MSH2, OVOL2, DTD1, FBXO11, SYNDIG1

Column: EVA-13-1145-s012.xlsx-SuppTable13-Table_S13_Genes_found_in_the_difefrent_outlier_tests_and_in_th_inversion
Caption: genome. On average, 93% of the raw reads were mapped against the genome (Table **S1**)  Table S1‐S12  Click here for additional data file
Genes (13): NDUFC1, TMOD1, PTPN13, ATOSB, TMTC4, CPS1, IL11RA, FMNL2, ST8SIA5, ADAM22, GCNT2, SLC25A40, RASAL2

Column: EVA-13-1145-s012.xlsx-SuppTable13-Unnamed_1
Caption: genome. On average, 93% of the raw reads were mapped against the genome (Table **S1**)  Table S1‐S12  Click here for additional data file
Genes (134): EFHD2, CASP9, GNAQ, NCOA2, CPNE3, SERINC5, ZNF462, TNPO1, RAD23B, EPG5, HAUS1, PGS1, CORO2A, MMP16, PAX5, ATMIN, LIMD2, MYL4, PSTPIP2, VAX1, KPNB1, CCDC42, SUSD4, SH3RF3, GAN, KANSL1, PKD1L2, GAB1, CYTH1, ARFGEF3, ARHGAP5, NIPBL, ADAM9, DIS3, SMARCA5, DNAJC16, SSBP3, ERBIN, ELOVL5, KCNB1, DLGAP1, STX2, CMIP, PRC1, MUSK, PINK1, AGMAT, HHIPL2, CTNND2, FOXB2, CORIN, KIF27, ANKRD33B, FHAD1, WDR70, TRPM6, FURIN, PRR16, ARHGAP44, ASPH, CCDC47, SLC4A1, BNC2, ADAMTSL1, MAPT, EDAR, CEP78, OPHN1, CALN1, RIMBP2, UBTF, FAT1, ARK2C, DNAH17, RORB, UNC13B, FOCAD, MARVELD2, CDCP2, MRPL37, ZSWIM6, PRUNE2, SLC44A1, NDRG3, SVEP1, VPS13B, ADAMTS9, NALF1, LOXHD1, ATP8A2, HAUS6, BROX, KLF9, PRKCA, SLC1A3, NPEPPS, MAMDC2, SLC28A3, USP43, DENND4C, NHSL1, ARL15, FN1, SLC24A2, CCDC138, MAP1B, CDC27, SMARCA2, CDYL2, PMP22, MAN2A2, EDIL3, ZNF366, DISP1, FCHO2, CERS6, LACTBL1, AP3B1, CEP112, LPAR1, FREM1, TRPM3, SEMA6A, NUDT9, USP38, UNC45A, RFX3, LRRC42, VPS13A, KCNH5, IPMK, GLIS3, TSC2, KCNK2

Column: EVA-13-1145-s012.xlsx-SuppTable13-Unnamed_2
Caption: genome. On average, 93% of the raw reads were mapped against the genome (Table **S1**)  Table S1‐S12  Click here for additional data file
Genes (94): AATF, PPP2R5D, ARHGAP44, SLC25A40, TMPRSS6, LARP7, GABBR2, ADGRG6, UST, LAMA5, DNAH17, PTH1R, IGDCC3, WNK2, CDH20, RUSC2, CIAO3, KLHL1, DNAH10, KALRN, CCNY, CORO7, GCNT2, ROBO1, BRD3, PTPN13, CEP162, RASAL2, CMTM7, PITPNM2, DUSP19, TMEM132C, NEO1, AMFR, ARHGAP21, MTA3, FAM135A, TAS1R3, ADAM22, NCAPG2, UNC13B, ELMOD3, GPNMB, SLC8A3, DNAJC6, RTN4IP1, NRXN3, SPECC1, DOCK3, AK2, HTR2C, STARD13, GPAT2, DENND1B, BAZ2A, CORO2A, CHST13, PRTFDC1, CACNA2D4, HAAO, NRXN1, GRIA4, CA4, ACAP3, PLXNA2, GYG2, NAV3, ARB2A, ST8SIA5, PDPR, NR2C2, TMOD1, SEC11A, ATP5F1B, BANP, ZNF609, EIF4G3, SH3PXD2B, LZTR1, GGCX, ESRRB, NTSR1, RNF111, SELPLG, MIPOL1, KEL, QTMAN, PDE4B, SLC4A4, NDUFC1, KCNIP1, FGD3, RHOH, CORIN

Column: EVA-13-1145-s012.xlsx-SuppTable13-Unnamed_3
Caption: genome. On average, 93% of the raw reads were mapped against the genome (Table **S1**)  Table S1‐S12  Click here for additional data file
Genes (228): TAS1R3, CDC27, CEP112, MAPT, ANKRD33B, KANSL1, MYL4, HAAO, GNAQ, UNC45A, BROX, CMTM7, TNPO1, DNAH10, PRC1, DISP1, FOCAD, NPEPPS, BANP, KALRN, NEO1, ADAM22, SLC4A4, CMIP, RHOH, RAD23B, RORB, GPNMB, SMARCA5, ARL15, ADAM9, CORO7, SPECC1, ZSWIM6, CTNND2, AMFR, KPNB1, PPP2R5D, ARHGAP5, BRD3, ATMIN, MAMDC2, PAX5, ZNF462, FCHO2, DUSP19, KCNIP1, SEC11A, TRPM6, ESRRB, OPHN1, CHST13, NALF1, CALN1, PITPNM2, IL11RA, NR2C2, EPG5, HHIPL2, PINK1, RFX3, PSTPIP2, TMEM132C, SVEP1, IPMK, CDH20, FURIN, RIMBP2, FOXB2, CPNE3, ATP5F1B, GAB1, ELMOD3, TMTC4, ARB2A, LRRC42, AK2, MRPL37, DIS3, RTN4IP1, ARHGAP44, SLC4A1, NCOA2, CEP162, ADAMTSL1, SH3RF3, NDUFC1, PDPR, NRXN3, MAP1B, EDIL3, ZNF366, SELPLG, FREM1, CDYL2, KLHL1, LPAR1, PRTFDC1, DNAJC6, ACAP3, CCDC42, SLC44A1, CIAO3, AGMAT, KLF9, TSC2, EIF4G3, RUSC2, QTMAN, FHAD1, ATP8A2, KCNK2, SLC25A40, USP43, STX2, ELOVL5, NIPBL, PRUNE2, ZNF609, NDRG3, FMNL2, SLC24A2, KCNH5, LAMA5, DENND1B, SSBP3, NUDT9, CA4, FAM135A, EDAR, WNK2, IGDCC3, PMP22, SLC1A3, NAV3, CDCP2, GGCX, DNAJC16, GCNT2, LARP7, CYTH1, BAZ2A, PRKCA, PTH1R, PRR16, CORO2A, MUSK, PLXNA2, GPAT2, ADAMTS9, CCDC47, MTA3, NRXN1, UNC13B, VAX1, PGS1, MARVELD2, ADGRG6, CCNY, PTPN13, RNF111, STARD13, VPS13A, NTSR1, ARFGEF3, SMARCA2, MMP16, DOCK3, CACNA2D4, CORIN, ST8SIA5, SH3PXD2B, ARHGAP21, USP38, ROBO1, PKD1L2, ATOSB, HTR2C, LACTBL1, GABBR2, NHSL1, LIMD2, DLGAP1, HAUS6, CPS1, CASP9, CCDC138, UBTF, FGD3, AATF, KIF27, GYG2, UST, MIPOL1, ERBIN, CEP78, EFHD2, LZTR1, WDR70, GAN, RASAL2, BNC2, SEMA6A, FN1, SLC8A3, MAN2A2, TRPM3, GLIS3, SLC28A3, ARK2C, ASPH, SERINC5, LOXHD1, CERS6, DENND4C, KCNB1, PDE4B, VPS13B, HAUS1, NCAPG2, AP3B1, KEL, DNAH17, TMOD1, GRIA4, TMPRSS6, FAT1, SUSD4

Column: EVA-13-1145-s012.xlsx-SuppTable13-Unnamed_4
Caption: genome. On average, 93% of the raw reads were mapped against the genome (Table **S1**)  Table S1‐S12  Click here for additional data file
Genes (6): KCNAB1, DPP6, MYO5B, COL25A1, TBX10, DSC1

Column: EVA-13-1145-s012.xlsx-SuppTable13-Unnamed_5
Caption: genome. On average, 93% of the raw reads were mapped against the genome (Table **S1**)  Table S1‐S12  Click here for additional data file
Genes (347): MED1, EYA2, FANCE, CTNNA3, IBTK, DGKQ, SORBS2, STAU2, AHI1, MEF2C, ZNF236, PIGG, CHAMP1, SLCO3A1, PCSK1, CFAP74, PPARGC1A, APP, GABRA5, GALT, SDCCAG8, MXI1, CRHR2, KIF5C, MYO3A, TNK2, IDUA, SNAPC3, BTBD2, NIPSNAP2, CSMD1, PIEZO2, RNF38, IFRD1, PRRC2C, TSPEAR, PKHD1, MUC4, GPATCH2, NCBP1, TNS4, TTC39B, DHRSX, GABRA3, COL25A1, EIF4ENIF1, ADCY5, LCORL, GALR1, ANTXR1, NFIB, JAKMIP3, NPLOC4, CCDC149, NOB1, SGSH, PMP22, CSNK2A1, DENND4C, ALDH4A1, CAMK1D, RMDN2, UNC80, SYNCRIP, ZMYND8, RPTOR, TRPM3, ZNF277, DEF6, P4HA1, CLMP, TMEM132E, NR4A2, GNAL, NEBL, PAX7, POLRMT, ESD, SH3RF3, NCOA2, PRRX1, SOS2, FHAD1, PTPRA, HEMK1, ZNF608, ZBTB20, ATP11C, LRRFIP1, FKTN, PSAP, CEP170, CPLX1, RASA3, PTPN3, CAMK4, PTGR1, CNTN4, GABRG3, PTGER4, TMEM135, EPB41L4A, RNF10, MCF2, NPEPPS, NECAB1, MOXD1, PSTPIP2, MAPK13, CDH8, ETV7, ANO3, FRY, RAB31, STK38, CCDC40, EDA, CACNA1H, ARHGEF12, TTN, GRIK4, NOTCH1, MRPL45, TBC1D16, RPE, INPP5A, ENKUR, WNK2, SPTB, PPL, LRRC75A, GOLPH3, LINGO2, KCNN2, CELF4, KDM4B, CAST, TDRD7, TENM3, NUP160, DNAH17, CSTF2, DSCAM, RGL1, ADGRV1, ABCC9, SNX30, TNIP1, LGI2, REXO1, GNE, TTC27, CORO2A, CCDC141, TRIP4, FMNL2, SLC38A9, CTDP1, SCAMP4, PRKN, RPUSD2, ABTB2, CFTR, SVIL, EML1, RAPGEF6, TMEM144, ERC2, XRN2, USP43, APTX, TERF2, STX7, ZBTB7C, XPR1, SCUBE3, PGS1, KCNJ16, MMRN1, BAHD1, BNIP3, NIBAN1, TCF7L2, HIPK4, CACNA2D2, NT5E, NOX1, SUMF1, PPP2R2D, ELOVL7, PPARD, UBN1, IGBP1, PNPLA1, PIK3CB, RAB38, KCTD20, ARL13A, ESRRG, CDC42, LYRM4, RHOBTB1, TBC1D2, GPR158, BMP7, INIP, C6, ERBIN, ZNF516, KIZ, CPLX2, PRDM16, EDIL3, BDP1, ITPR1, DOCK3, NCBP3, CDH18, PLA2G12B, RFFL, MSI1, ECI2, IMMP2L, HDAC9, TIAM2, RTN4RL1, SYTL4, ARHGAP21, ZNF385B, RNF126, CDYL, ACBD6, PIK3R6, NFAT5, LRRC4C, LGR4, IFFO2, TAFA1, LARGE1, NMBR, KCNK16, BAIAP2, CDC40, POP1, FBXL20, EPB41L4B, BICD2, CNTNAP5, DOCK4, SEC14L5, ZNF462, CTTNBP2, RALGAPA2, PRR16, FER, PDZD2, ADAMTSL1, ENDOV, GLRB, CCBE1, CCSER1, BLNK, BNC2, METTL24, SPX, MOCOS, SMC3, ATF2, KCND2, DCP2, SMU1, IL1RAPL1, TDRD9, LNPEP, DIAPH3, RASGRF2, PITX2, MLPH, TNRC6C, CNTFR, CDC16, CLDN19, ADGRA1, ROBO2, RNF213, SLC26A11, FREM1, ACOT12, GRIA1, TPGS1, PXN, PIP4K2A, FSTL4, ATXN7, MCC, PICALM, ARHGEF39, KNL1, MBP, SHISA6, SNX14, LRP8, EML6, PRMT9, MIB2, DHX29, ADAMTS19, SYNPR, SPOCK1, PDS5B, PSIP1, GRAMD1B, KANK1, PXDC1, ARK2C, ZNF76, RUBCN, FKBP6, FAM110A, SLC22A23, EGFL7, PTPRS, ACO1, CNTLN, CKMT2, PRKCH, CCDC171, LOXHD1, MAPKAPK3, SSBP2, LAPTM4B, HIF1A, EPG5, DLG2, GRM5, SESTD1, RAD23B, DHX15, HTR1E, NOX4, GCN1, FYTTD1, LRCH3, APC, KCNIP4, TMEM255B, BRPF3

Column: EVA-13-1145-s012.xlsx-SuppTable13-Unnamed_6
Caption: genome. On average, 93% of the raw reads were mapped against the genome (Table **S1**)  Table S1‐S12  Click here for additional data file
Genes (104): PCDH15, KLHL13, PPM1A, MRPS5, WNT3, SPON1, CTDP1, NPEPPS, ZMAT4, YRDC, TENM3, CFAP61, PGAP4, MYO5B, VASH2, SCAMP4, SF3A2, SERPINF1, KCNB2, IL1RAPL1, KALRN, PIK3R2, STK32C, NRP1, TSPAN5, POMC, UNC5B, OPCML, IFT52, NACC2, ARSJ, PPP2R2B, KCTD15, SLC1A4, STX8, TMEM51, IFT122, SETD1B, GRID2, C1QTNF2, PHF12, KLHL25, DIXDC1, MYLK, PTPN4, DDX55, SLC4A4, ELP4, RECQL, CAMK1D, FARS2, SEMA5B, ADAMTS3, RUFY4, HAO1, FAM20B, KIAA1755, SFXN1, GCNT4, PLXNA4, SH3RF1, PTCHD4, CADM1, PLPP4, KIF13A, PTPRF, UTS2, SETDB1, IQCE, ADARB2, RERE, ITGB5, AGPAT3, BSN, ALK, ELOVL6, BAZ2A, CCDC170, FRAS1, GLRA2, BBX, PSMF1, TG, CEP112, ADD3, TNFRSF13B, FBXO32, FRMD4A, MAP4K5, CAPN5, F9, ANK2, FAM162A, ADAMTSL3, NTAQ1, ARHGEF9, KCNG2, FGFR3, CNTNAP2, CCSER1, EBF1, PITPNM2, MPRIP, KCNIP1

Column: EVA-13-1145-s012.xlsx-SuppTable13-Unnamed_7
Caption: genome. On average, 93% of the raw reads were mapped against the genome (Table **S1**)  Table S1‐S12  Click here for additional data file
Genes (448): FGFR3, DSCAM, INPP5A, TIAM2, CNTFR, RNF10, LRCH3, MRPS5, RNF38, ERBIN, PNPLA1, TMEM135, MCC, F9, TNK2, ZNF516, MSI1, CDC16, DIXDC1, GNE, TSPEAR, CCDC149, ZNF76, TRPM3, KANK1, LCORL, TDRD9, LRRC75A, APP, TDRD7, PIEZO2, STK38, CPLX1, PDZD2, CACNA2D2, ABCC9, RUFY4, DSC1, SF3A2, SYTL4, FYTTD1, ZMYND8, LINGO2, CAPN5, MBP, BNIP3, ZBTB20, RNF213, SEC14L5, HIF1A, TSPAN5, ANK2, SNX30, SUMF1, SEMA5B, PTPRF, DHX29, PPP2R2D, NPEPPS, PCDH15, SOS2, KCNG2, NCBP3, ACOT12, NEBL, MYLK, ENDOV, TRIP4, IDUA, CLDN19, SERPINF1, SDCCAG8, HEMK1, ADAMTS3, WNT3, KIF5C, ADAMTSL1, TBX10, PTCHD4, FER, AHI1, ROBO2, NIBAN1, TMEM51, SGSH, TPGS1, SSBP2, TTN, STX8, MMRN1, LAPTM4B, PRKCH, LYRM4, STX7, SMC3, LOXHD1, KIAA1755, NCOA2, FREM1, P4HA1, DOCK3, PSTPIP2, SORBS2, FBXL20, SYNCRIP, CSMD1, CDH8, ETV7, EPB41L4A, CELF4, GALT, XPR1, IFFO2, PPARD, PPP2R2B, DOCK4, ADGRA1, NPLOC4, PIGG, NOTCH1, SESTD1, CDH18, MAPK13, SNX14, KCND2, APC, GRM5, ATXN7, PPL, PTPN3, TBC1D2, ATP11C, PTPRS, EML1, GCNT4, DHRSX, IFT52, PTPRA, RUBCN, HIPK4, RNF126, ADD3, NECAB1, CKMT2, PKHD1, GPATCH2, EPB41L4B, XRN2, AGPAT3, PRRC2C, LGR4, DDX55, TMEM144, NOB1, TNFRSF13B, PXN, HTR1E, BICD2, CNTN4, PRRX1, ZNF608, WNK2, LNPEP, CSTF2, FANCE, FBXO32, ALDH4A1, ADCY5, CRHR2, BSN, ZNF385B, CNTLN, SETDB1, GABRA3, SMU1, BAIAP2, VASH2, UBN1, MAPKAPK3, CAMK4, PSAP, SETD1B, KCNAB1, PIK3CB, CCBE1, PICALM, MLPH, NR4A2, KCNIP1, LRRC4C, ECI2, ANO3, CNTNAP5, PLA2G12B, PTPN4, BLNK, RPUSD2, MOCOS, ADAMTS19, ESRRG, LGI2, LRP8, EGFL7, MUC4, RAB38, TTC39B, BBX, KCNB2, ARSJ, SVIL, TENM3, KCNK16, SLC38A9, FMNL2, TERF2, SCAMP4, TBC1D16, MYO5B, CSNK2A1, ARK2C, GPR158, METTL24, IFT122, CLMP, PSIP1, IFRD1, REXO1, PLPP4, CCDC171, PLXNA4, TTC27, SPTB, DENND4C, NUP160, SLC26A11, GOLPH3, EDIL3, DEF6, MRPL45, PGAP4, BDP1, NFIB, PXDC1, POMC, KCNJ16, PTGER4, BMP7, SLCO3A1, ARHGEF12, CDC40, PMP22, ABTB2, FAM20B, CFAP61, RTN4RL1, CDYL, CACNA1H, PRDM16, ADGRV1, PIP4K2A, CCDC141, EML6, PAX7, MIB2, ARHGEF39, FSTL4, RERE, GABRA5, NRP1, KCTD15, MCF2, GALR1, IMMP2L, ESD, PPM1A, RAD23B, SLC1A4, NMBR, CCDC40, GLRA2, BRPF3, ZNF277, COL25A1, MED1, FHAD1, MEF2C, ACBD6, SPX, DHX15, APTX, ACO1, C6, DCP2, EYA2, GNAL, MYO3A, GRIA1, RMDN2, IBTK, RAPGEF6, PTGR1, PIK3R6, ADARB2, SHISA6, KLHL25, KIF13A, CPLX2, CEP112, FRY, ELOVL7, EBF1, CAMK1D, KCNIP4, CORO2A, SLC4A4, FKTN, MAP4K5, OPCML, SFXN1, KNL1, CNTNAP2, USP43, GLRB, CTTNBP2, CADM1, DIAPH3, BAZ2A, BTBD2, MPRIP, POLRMT, SH3RF1, C1QTNF2, CFAP74, IQCE, DPP6, ZNF236, ELP4, EDA, PGS1, RAB31, CCDC170, ENKUR, JAKMIP3, UNC5B, INIP, GABRG3, PHF12, CDC42, PRMT9, RPTOR, PSMF1, HDAC9, DGKQ, NT5E, PRKN, FAM110A, KDM4B, STAU2, NACC2, CTNNA3, UTS2, PDS5B, PITX2, SH3RF3, RGL1, CTDP1, ARL13A, GCN1, BAHD1, CHAMP1, RPE, TCF7L2, ANTXR1, TAFA1, PITPNM2, UNC80, ITPR1, ADAMTSL3, ARHGEF9, LRRFIP1, FRMD4A, DLG2, SLC22A23, FRAS1, ATF2, PRR16, KALRN, TMEM255B, ZMAT4, SPON1, RASGRF2, ERC2, DNAH17, GRIK4, YRDC, MXI1, CEP170, TNS4, POP1, SCUBE3, NOX4, ARHGAP21, GRID2, NFAT5, PIK3R2, GRAMD1B, KLHL13, ZNF462, HAO1, TMEM132E, NOX1, SPOCK1, RFFL, KCNN2, IGBP1, RALGAPA2, KIZ, PPARGC1A, SYNPR, FARS2, CFTR, IL1RAPL1, TG, ZBTB7C, SNAPC3, FKBP6, TNRC6C, EIF4ENIF1, ELOVL6, CCSER1, MOXD1, TNIP1, RECQL, PCSK1, BNC2, ALK, NCBP1, ITGB5, KCTD20, EPG5, NTAQ1, STK32C, NIPSNAP2, CAST, RHOBTB1, RASA3, FAM162A, LARGE1
